Gene lists read by software from the paper's tables and supplementary files (Rummagene). Names were converted to human gene symbols, whatever the organism studied; row order is not kept.

Genes (63): ZSWIM6 HSD17B12 PSD3 MGMT TSPAN2 LIMD1 SORCS1 CDCP2 COL6A5 ODAD2 SPON1 CDH18 CCDC91 KCNQ3 CNTLN ADAMTS12 PCDH17 CCSER1 SGCD CFTR ERRFI1 JUP TLR4 CDC42BPB MGAM2 LMO3 FGF5 RND3 CNTN5 TRIM60 BMP2 HHEX IRX1 VLDLR ITGA5 RPH3AL EBF1 GOLIM4 ANK3 MIDEAS PKP4 LARP1B RAB19 MORN4 DENND1B OLFM1 SEC16B ARL4A CPEB2 AIG1 FER1L6 DNAH11 CRYBB2 NPVF CLCN3 LHFPL3 PSMD7 BRMS1L PPM1H CAMTA1 PSAT1 FLRT2 DNAH5
Column: medi-105-e46702.nxml-Table_3-Gene

Paper: PMC12795098
